Gene lists read by software from the paper's tables and supplementary files (Rummagene). Names were converted to human gene symbols, whatever the organism studied; row order is not kept.

Genes (8): ADAM28 CEL SPTLC1 RPS6KC1 PON2 MBTPS2 NR1H4 FPR1
Column: 1479-7364-1-6-421.pdf-0-ABCB6; 1479-7364-1-6-421.nxml--ABCB6
Caption: We selected 7**1**  Seventy candidate genes analysed in the association studyCACNG5ESRRBHATMBTPS1NR1H3PON1RORBSERPINE1UPS3

Genes (9): MMP3 NR1I3 TPP1 SAA1 G6PC1 SPTLC2 HNF4A PPARA ADAMTS4
Column: 1479-7364-1-6-421.pdf-0-ABCC3; 1479-7364-1-6-421.nxml--ABCC3
Caption: We selected 7**1**  Seventy candidate genes analysed in the association studyCACNG5ESRRBHATMBTPS1NR1H3PON1RORBSERPINE1UPS3

Genes (8): NR2F1 PPARD CRP GHSR AR SAA2 SSTR1 KCNJ9
Column: 1479-7364-1-6-421.pdf-0-ABHD1; 1479-7364-1-6-421.nxml--ABHD1
Caption: We selected 7**1**  Seventy candidate genes analysed in the association studyCACNG5ESRRBHATMBTPS1NR1H3PON1RORBSERPINE1UPS3

Genes (9): PTPRF LIPE GJA4 ATP6V1E1 CTSC SAA4 PCOLCE2 NDRG1 HNF1A
Column: 1479-7364-1-6-421.pdf-0-ACACA; 1479-7364-1-6-421.nxml--ACACA
Caption: We selected 7**1**  Seventy candidate genes analysed in the association studyCACNG5ESRRBHATMBTPS1NR1H3PON1RORBSERPINE1UPS3

Genes (9): NR0B2 PLA2G2A LIPG B3GALT2 SCAP GLRA1 EPHB6 TRHR PTPRH
Column: 1479-7364-1-6-421.pdf-0-ACACB; 1479-7364-1-6-421.nxml--ACACB
Caption: We selected 7**1**  Seventy candidate genes analysed in the association studyCACNG5ESRRBHATMBTPS1NR1H3PON1RORBSERPINE1UPS3

Genes (8): PLTP NR1H2 GPRC5B ESR2 SCD TSHR BPI RORA
Column: 1479-7364-1-6-421.pdf-0-ACAT1; 1479-7364-1-6-421.nxml--ACAT1
Caption: We selected 7**1**  Seventy candidate genes analysed in the association studyCACNG5ESRRBHATMBTPS1NR1H3PON1RORBSERPINE1UPS3

Genes (8): SERPINE1 TMPRSS11D ESRRB CACNG5 MBTPS1 RORB NR1H3 PON1
Column: 1479-7364-1-6-421.pdf-0-ACAT2; 1479-7364-1-6-421.nxml--ACAT2
Caption: We selected 7**1**  Seventy candidate genes analysed in the association studyCACNG5ESRRBHATMBTPS1NR1H3PON1RORBSERPINE1UPS3

Paper: PMC3500196
